Gene lists read by software from the paper's tables and supplementary files (Rummagene). Names were converted to human gene symbols, whatever the organism studied; row order is not kept.

Genes (481): KIF18B, SYNPR, RGMB, PRKG2, UGT2A3, IGFBP5, KCNJ11, NMRK2, HMGB2, AQP10, OTOP3, DES, NRAP, TMPRSS13, ADAMTS6, FRMD1, KNL1, SMOC2, UGT1A4, KRT6B, SPC24, MYH7, PBK, AGT, PTTG1, HAVCR1, TTK, FANCA, RUMY3, CD70, RASL11B, TMPRSS6, SLC7A9, SELENOP, SI, ATP12A, RIBC2, APOB, SPATA12, SCN5A, EPHB3, SCN8A, TLR5, CD36, KIF14, KIF20A, GCNT4, DIAPH3, HOXB8, ERCC6L, FYN, FBXO40, TECRL, BRCA2, CDCA3, MYBL2, RP1L1, DCN, SAMD9L, AURKB, SPARCL1, TK1, SECTM1, EVX1, PLN, CENPE, STMN1, HSPB7, SLC7A2, B4GALNT4, C21orf58, ABCG2, MTTP, CDKN3, CDK1, TPX2, SLC15A1, SPIB, CKAP2L, PKLR, SGO1, C18orf54, CRIPTO, CCDC163, ENPP7, ZNF367, GUCA2A, MYBL1, FRRS1L, ACTA1, KIFC1, CDHR2, ARHGAP11B, CDKN2C, SLC28A3, PSCA, SLC17A8, SH3GL2, KIF2C, CNTFR, ANPEP, FOXM1, GINS2, LGR5, EXO1, ASCL5, CDC25C, MT1M, SEMA6D, CENPH, A2M, LARGE2, CCDC152, ZG16, PCLAF, FGF18, MCM10, SLC13A1, BIRC5, SLC25A21, NREP, ANKRD1, ADGRG7, MYBPC3, TMIGD1, G6PC1, VASH1, FILIP1, SSTR3, C1QTNF4, SLC9A9, ACHE, SLC23A1, ALPK2, ART3, ASB9, FAM90A1, FABP3, E2F7, DNAH2, VNN1, LUM, FUT9, KCNJ13, RADIL, CDC45, CFI, ACBD7, LPL, CENPU, SERTAD4, ADCY1, CYP27A1, B4GALNT2, PLK4, ARHGAP33, CRIP3, ANLN, GPNMB, PLEKHB1, HJURP, NUPR1, CKM, CASQ2, SAPCD2, XRCC2, CDC20, MYPN, PSRC1, L1CAM, CEP55, CDH2, BFSP1, NCAPH, FRMPD2, WDR54, NEIL3, ATP8B3, HSPB6, SPC25, HRC, LDB3, KIF18A, NUSAP1, PRR11, MB, SIK1, MYL2, GINS1, CYP4X1, SBK1, KIF5C, FAM167B, CD96, BEST4, CDCA7, SAXO2, TRIM63, SLCO5A1, MND1, RMI2, HELLS, NCAPG, PDZRN3, PTK7, RRM2, TICRR, SPEF1, EPHB2, CNTNAP2, C11orf86, GCKR, CBX2, TMEM37, CLCA4, UHRF1, GUCA2B, OLFM1, RACGAP1, C5, PTCHD4, MAD2L1, EPHB1, RTKN2, SLC43A1, LRRTM1, OXGR1, GINS4, SKA3, CKS2, PLK1, TOP2A, RIMBP2, KCNN2, SULT1A3, FXYD6, CALB2, TPBGL, RUMY2, PLPPR1, KNG1, DMC1, UBE2C, SLC28A1, WDR62, CCDC74A, ZNF385A, CCDC74B, DERL3, TP73, SLC30A10, DRD2, DSCC1, UCP2, ASF1B, ACTN2, APCDD1, MATK, TET1, ADTRP, ZBP1, SLC8A1, DUOX2, SMPX, TRPM6, LGI3, NHLRC4, RUMY4, ELAPOR1, PIF1, RAD51AP1, PTGDR, CCNA2, PCYT1B, SKA1, REEP2, RASGRF1, FSBP, BRCA1, USH1G, XIRP2, CRYAB, RDM1, RBP3, UNC5D, BMP3, RAB31, ACTC1, KIF4A, ADGRL3, SALL2, SULT2A1, FAM111B, CCNB2, EME1, ALDOB, SLC37A2, DUOXA2, TCN1, CDT1, LMX1B, XIRP1, C9orf152, CARMIL2, NT5DC2, GABRP, KSR2, SLC6A19, VANGL2, CCNB1, GDPD2, STARD9, DLGAP5, SACK1D, DTX3, MS4A10, SLITRK6, NDC80, CSRP3, TGFBI, GAS2L3, ANOS1, E2F8, ICAM4, NPY4R2, TMEM236, DNAI3, C8G, PKMYT1, ENDOU, CEP128, CNTLN, DACH1, ZNF695, GALNT16, PRKD1, DTL, KIF23, BLM, ALPI, MYH4, GTSE1, NUF2, PLAAT4, COXFA4L2, HOXD4, SLC26A2, ANXA8, NEK2, CLCA1, RUMY1, ALDH1B1, ANO4, CDK6, CLDN2, BEX1, ACSS3, TACC3, PRC1, VWA5B2, TRIP13, CIP2A, ADGRF5, NPFFR1, PCDHAC2, RBM14-RBM4, ASCL2, BUB1, SAXO5, CREB3L3, RSAD2, HASPIN, TM4SF20, OTOP2, PTGDS, TMSB15A, ORC1, ESPL1, DMBT1, KCNH8, RNASEH2A, KIF11, TROAP, GSDME, PIMREG, FGFBP3, HOXD9, MEP1A, AMZ1, SLC30A2, SYT5, KRT75, KIF20B, CENPA, CDCA2, RTL5, CA4, KIF15, HMMR, HROB, HHATL, SHCBP1, SLC5A11, ERICH4, RBBP8NL, RYR2, MS4A12, CCDC148, GSDMA, ILDR2, CLSPN, KIF26A, SULT1B1, ASPM, SMOC1, NPPA, EID2B, ARHGEF39, SLC17A4, TEDC2, CEMIP, CENPM, SYNPO2L, DEPDC1, GLRA2, MYL3, TNNT2, CDCA5, NRM, BUB1B, CAMK2B, FAIM2, COX6A2, DMBX1, ULBP1, NAALADL1, NAT8, DDIAS, FAM163B, YPEL1, NUP210, LSAMP, PCDHGC4, RAD54L, CPT1C, UGT1A5, MRC1, KRT84, CCDC150, CIT, OIP5, DEPTOR, MKI67, GPX8, ETV1, RBPMS2, RNFT2, ARHGEF19, FCGR2A, SMIM5, ARX, CENPF, ARHGAP11A, GRAMD1A, IQGAP3, NCAPG2, UNC45B, MXRA5, CIMIP2C, FBXO43, CD7, MT1G, SLC5A9, MCM2, LMNB1, SPAG5, MNS1, LCK, SVEP1, SLC9A3, THBS2
Column: mmc16.csv--de_GeneNames
Caption: DE_stats_Chip_D5_peps_vs_Chip_D5_meps

Genes (2377): NR0B2, STAB1, RPL39, RPS18, RPL14, C2CD2L, LVRN, RPL3, KAT2B, LIPH, NEFL, GRAMD1A, SPEF2, ASF1B, RWDD2B, GUCA1B, HCLS1, SBK1, NCMAP, NR3C1, LGI2, FBL, MAP10, BTN3A1, C8G, CDC6, DST, RPL27, SNRPD2, RPL12, EME1, SLC13A1, MT1M, LSAMP, FOSL2, RPS4X, DAO, TMSB15B, UGT1A9, TCF7L1, FXYD3, CMSS1, BMP8B, DKC1, SLC20A2, MUC1, TMPRSS2, CFAP418, ERVH48-1, CDHR1, RPL5, TAF4B, GPD1, C1QBP, LDHB, ANK3, CALB2, MADCAM1, ORC1, RUMY3, CCDC152, LRRC19, CCDC74B, PLA2R1, HEPACAM2, PDCD2L, VAMP2, OXER1, SUSD3, CCNB1IP1, RACK1, RINL, HCN2, TNNT2, NR1H4, DTD1, ACVRL1, SCARF2, SPTB, CHST5, COX20, CRYBG2, MSLN, SERPINA1, TMEM63C, LGALS9B, TSKU, TCEAL1, BRICD5, KCNJ2, CLCNKB, IFNE, LGI4, POT1, FAM9C, ZBTB46, ZFP14, CEACAM5, CDCA3, NUDT1, RACGAP1, RPS7, ARHGEF11, SLC25A21, WNT7B, PRKG2, TBC1D9, PDZK1, RUNDC3B, GPRC5B, KCNG1, IFT22, BRCA1, SPC24, FAM163B, GPSM3, PILRB, CDKN2B, MOGAT2, SLC2A12, SPRY3, ABCC6, SMPDL3A, H1-5, ISG20, ENTPD5, PAICS, HMOX1, LYAR, RHOU, SLC5A11, CSRP2, ADCY4, MARVELD3, LEAP2, SPC25, DNAH1, EDN3, SLC40A1, TMEM184A, RNF152, MRPS26, CDH1, SOWAHD, COL3A1, SLIRP, KPNA2, NUF2, NABP1, LAGE3, HSD17B13, EID2B, SLA, RBM14-RBM4, ARHGAP11A, PTPRCAP, KIAA2012, SEMA6D, LGALS7B, KIF9, STRADB, WASL, PDZD2, GP1BB, KLF6, TRIM36, KRT6B, COL15A1, SRSF12, SOX8, ADAMTSL2, KNG1, SLC2A5, FAM216A, GCNT2, POLR1E, S100A4, PRKD1, SYT8, DMC1, GLDN, ASCL2, ATP9A, MIF, KRTAP5-5, RPL30, RPS5, RPL11, OAS1, ORC6, DKK4, CES2, VIPR1, SLC6A20, ZNF514, BMP3, HAS2, APOBEC3G, RUMY1, NUDT6, PIM1, TCN2, PLEKHH2, SPDYE1, LRRIQ1, GDF7, GPR37L1, FGL2, AQP8, AMY2B, GUCY2C, SLC9A2, PTPRH, CKS2, FARS2, RCC1, FMO4, PRAM1, RALGPS1, KCNJ10, NAALADL1, DISP2, TUBAL3, FAT2, HMGA1, OSTM1, PRC1, NCKAP5, THOP1, TMEM236, CCDC74A, LPIN3, FOXO3, P2RY4, MYBL2, RPS3A, PFKFB2, EFEMP2, KRT34, KRABD3, HAP1, SLC26A3, GPATCH4, GIMAP6, COBLL1, TMEM131L, RBFA, SLC52A3, FANCB, TIE1, TYW3, NREP, FUT9, PRR15L, DMAC1, MPO, LRRN2, NPIPB15, MALL, HMBS, AQP10, HHIPL1, TBX19, GPRIN2, FOXO1, MYH7, IFIT2, TMC4, WSB1, SHISA8, QTRT1, PLIN1, TMEM198, TP73, OXCT2, BNIP5, ASIC1, CD320, KCNV1, LNP1, NAGS, FHL1, CITED2, NRM, APOBEC1, EMP3, CREB3L4, CCDC148, GINS2, PCDHAC2, GBP2, CCDC18, IPO4, ANGPTL4, BID, MST1, ARK2C, CD36, FZD5, P2RX6, ABCG1, MFSD2A, CTSS, CYP4F2, SPATA24, SCNN1B, EFNA2, UPK3A, UBE2C, SLC38A4, AIF1L, LSM7, ADCY6, CA1, SORT1, MAGI3, FLI1, PPEF2, RPL29, LRP4, IFT38, GNAL, CSE1L, MCM5, TRIM3, PLAAT2, SAMD5, RPL34, AGAP9, BMP2, RPL27A, CTSA, MTFR2, ESD, MUC4, FRY, SLC37A2, FCRLB, USP13, CYP3A5, INPP5J, PTGER3, PSCA, PID1, DTD2, CENPE, SPOCK1, RAPH1, BEST1, TMEM220, NHERF1, RFTN2, MUC3A, MROH7, AQP7, PYCR3, CYP3A4, CDC25C, KCND1, ECHDC3, FADS6, APOL1, CAMK2A, SLC12A6, POLE2, GJA3, PPARD, SMOC2, KLHL34, SULT1B1, CENPW, DGKD, SF3B5, IL3RA, HSFX1, IL27RA, RPP40, HS3ST6, NPHP1, MAP6D1, NLE1, DUOXA2, DTX1, FAH, CMC4, IPMK, RNF144A, WHRN, MUC12, PLGLB2, LENG8, KCNJ13, DNALI1, FAM229B, MRPL11, DIAPH3, SLC2A13, BEX5, CLCN2, WNT11, YPEL2, CEACAM7, STOML2, HNRNPA1L3, DEPDC1B, ADAMTSL4, NKD2, PLA2G4F, ACBD7, SERPINE1, NUTM2G, HKDC1, PRR5L, SPATA7, PEX26, SECTM1, IFRD1, GJB6, LGALS2, RPS10-NUDT3, PADI4, SKA1, SLC13A2, SULT1A2, RPS24, ZFP37, LMCD1, MS4A8, WFIKKN1, MTBP, TGM2, IGFL2, RPS27, VWF, TAS2R4, AADAC, SLC19A3, ABRAXAS1, TTK, PSMC3IP, NPNT, CHRNA5, RPL10A, ANXA5, BUB1B, IFITM10, UGT2A3, CBLN3, SV2A, CSPG4, SOSTDC1, TMEM45B, AADAT, PIWIL2, DHRS11, FABP3, TMPRSS13, SORL1, SAP30, SOS2, HOMER3, HOXD9, CDK4, MMP28, PLAAT4, RPL36, CCNA2, SERPINF1, SMYD5, ST8SIA6, TTLL3, LTB, HJURP, CCL14, ENTPD8, CHRNA1, NUP210, TNFSF4, DEFB1, TUBA1A, SLC2A2, SYCE1L, CCDC110, TRIM73, LGI3, MATN2, HSD3B1, EPHB2, TM4SF18, SLC35D1, TRIM31, LAMA1, AOC3, MMACHC, CENPA, ACE, CFAP300, CBLN1, FBXO16, BAG2, ITGB3, SLC22A4, UTP4, B9D1, NOL4L, SLC52A1, VSIG8, CENPF, PDK4, NEIL1, RPL37A, SLC38A5, THBS2, SHISA2, STK33, EEF1B2, ASTN2, ADISSP, ZNF841, NLRP3, PHGDH, ABCA5, DOCK11, DHODH, TRIP13, PLCH2, RCN3, PATL2, CKB, SLC26A1, GOLGA8A, KRT17, MGAT4A, FPGS, JOSD2, RGS3, RAMP1, NPW, CYP2S1, RUVBL1, C9orf152, ZZEF1, COMMD6, FOSL1, COL6A3, TOMM5, ANPEP, MMP1, S1PR1, CLSPN, MGP, H2AC25, SHF, BIRC5, IGFN1, CHST6, HACD1, DUOXA1, CALCRL, IFI16, SCN4B, STEAP2, RANBP1, NME1, BCL2L11, GAB1, CDH17, SARDH, HMCN2, PITX2, CDH11, ZFP36, B3GAT2, CLDN2, KIF15, IL22RA1, WNT7A, CBX2, KIFC1, MAF, IKBIP, PIP5K1B, SGO2, RARRES2, MATK, IFNLR1, DMKN, SEMA3B, SGO1, NXPE1, CNKSR3, PSRC1, XPNPEP2, BUB1, TIMP2, TEK, LTK, GNA11, CETN2, LRRTM2, PALD1, ECT2, CD70, SLC5A9, CPNE5, HIKESHI, VRK1, IL33, ZNF695, EPS8L1, ADAMTS6, EXOSC4, ADHFE1, MFNG, SPDYE10, ATP12A, UPB1, CD7, ERBB3, MDFIC, DTYMK, MXD1, HPF1, SKAP1, ADCY5, ENPP1, KRT84, CA11, DEPP1, PDE6A, YPEL3, GUCA2A, RPL24, ENDOD1, CNPY2, PLPP3, CDKN2C, RAD51AP1, FAIM2, RIMBP3B, MIX23, CCL16, RPS15A, EVA1C, TMEM37, RASL10B, ADGRF1, NXT1, CCL26, MCTP1, MIS18A, PLA2G2A, CFAP73, NKX3-1, CCNE1, KLK12, ODAM, CKAP2L, SPDYE5, ERCC6L, RAC2, CREBRF, ERICH4, CNGA1, OTUD1, RPL6, INSR, PARD6A, PLAAT5, MGLL, RPL8, SACK1E, ITGB3BP, HAAO, TNFRSF18, KLK5, MKI67, RPL18A, SHCBP1, UGT1A1, RPL7, MT1H, PYCARD, FGD5, PPP1R3E, LRP10, PPP1R3C, BRIX1, MT3, UBA52, CEP112, NME4, DGAT1, DCUN1D5, DYNC2H1, SSTR3, SLC1A7, LYVE1, APLNR, MACIR, PRR11, WNT3, MCM7, ACOX1, NEK2, NPPB, ZNF771, PCSK5, ETV1, HTR1D, TMEM86B, RPS27A, RPS29, DUS3L, DCLRE1B, RARRES1, RPL28, GCKR, HCN3, POP5, ZIC2, ST6GALNAC1, KIF4A, STAT2, METAP1D, SPATA12, MACROH2A2, KCNH6, SNRNP25, SLC6A8, P2RX1, PRIM1, CHCHD6, CAPN12, TSHZ1, FLNA, H1-4, PCDH1, SERTAD4, IL33R, GNL3, TBPL2, DYSF, VWA7, TMT1A, KIF11, TMBIM1, FJX1, RIOX2, FAM161B, ADTRP, CFI, DNAI7, XDH, ABCB11, SUPT3H, H2BC6, C1orf115, ZNRD2, PTPRE, SLC23A1, SIDT2, YPEL1, SMKR1, IFTAP, SPIB, C2orf92, FOXL1, SEC14L4, TINCR, FAM53A, SMIM30, RAPGEFL1, OGDHL, FAM120C, ELF3, GSDMA, TBC1D8, EMP1, PAPSS2, PLVAP, FAIM, FRMD4A, ADGRL3, GRAMD1C, UBE2T, PRKCD, RPL19, HHLA2, PRKAB2, SCNN1A, PLEKHB1, EDN2, DNHD1, NPIPB5, MYO1F, RNF183, SERPINF2, ODAD4, PEG10, ANO4, CKAP2, HIVEP1, HASPIN, ZNF724, MYL6B, PDE8A, PLCL2, ARMC3, TNFSF10, RPL23A, SNRPD1, RIPPLY3, RPS21, ADAM32, CEMIP, BTNL3, PLEKHA7, TOP1MT, PAIP2B, SYT5, CFAP65, ALKBH2, LYST, NAPSA, LRP1, DEPTOR, NPY4R, RRAGD, FAM171A2, C1QTNF6, SPDYE16, SPACA4, DDX28, CDCA7L, CEP295NL, GCFC2, DBN1, UGT1A7, GPX8, ZNF488, RAPGEF3, C1QTNF12, SLITRK6, SLAIN1, HYDIN, ACHE, ZNF85, ZDHHC11B, ARHGAP25, SLCO2B1, HMGB2, MMRN1, POLD2, DPH2, TTBK1, CYP1A1, ICAM4, SNRPG, MEIS1, TBC1D3L, CAMK1, DRC9, ADAP2, EEF1G, PHGR1, ZNF559-ZNF177, FRMD3, CLDN23, PTCHD4, NLGN3, NPIPB11, SFTA2, NR1D1, RBM20, ELAVL2, ASXL3, ISM2, CDCA4, TET1, RPL35A, SPTBN5, ADAM22, GNG11, FLVCR2, AUNIP, IMMP2L, NRBP2, PTPRM, FOXM1, MRPL17, RPL39L, TUSC3, KCNJ9, BST1, DUOX2, SCARF1, CNTFR, GINS1, ADH1C, LMTK2, RPS9, LRRC75A, TTC27, GOLGA8N, CDC14A, RHD, HAS3, EXOSC7, ECSCR, OXGR1, EXOSC5, CLCA4, C11orf42, ACSM3, MYH7B, REEP2, RBP3, TMC5, PHLPP2, ZFYVE28, CORO2A, NUTM1, TIPIN, LRRIQ3, PRDM1, BLM, MYRFL, CPT1B, BDKRB2, NOP58, INSM1, CRPPA, HNRNPD, IHH, SPINK4, RNASEH2A, MX2, SNX32, MND1, FAM111B, LOC400499, LAT, DERL3, NUP35, ERG, HNRNPA1, AAK1, RGS10, FABP2, ZNF367, STMN1, NPC1, MCOLN2, MTTP, CORO1A, SLC6A4, SULT2A1, RUMY2, USH1G, TIMM9, RETSAT, PTPRB, PDK2, POU2AF3, KIFC2, CCDC17, RBPMS2, SLC28A1, CALHM2, GPX1, RGS7, KDM4D, DPEP1, CACHD1, UHRF1, NME1-NME2, CAVIN3, LONRF3, LRRC4, NCAPH, SH3BP2, KRT75, CHAD, HIC1, ERFL, THBS1, ANXA6, RILPL2, NTSR1, TOP2A, ZNF608, TM4SF4, GABRP, KLK6, PLSCR4, RLBP1, STAB2, MXRA5, ACSBG1, PUS1, ABHD3, MAP7D3, ORAI2, RPLP2, CHLSN, G6PC1, TMEM117, COL17A1, CPE, HMGCS2, TGIF2, KIF20B, NPPC, ARID3B, PDGFRL, COL8A1, USP2, NPFFR1, SPIRE2, CDHR5, PLXNA3, SLC6A9, RPS13, PLAT, MTHFD1, ADSL, PPP1R14B, H2AX, DNAAF19, PITPNM2, TEDC2, TCEAL4, DPCD, UBASH3B, TSACC, EMB, GK, PIH1D2, GIMAP8, TLE6, RPL18, WDR35, MR1, SMOC1, WNT2B, DMBT1, RIOK3, HELLS, KCNIP2, CDA, GSTA4, KIF2C, GADD45GIP1, TK1, NWD2, F8, FRMD1, DIPK2B, PHYHD1, SEMA6A, NANOS1, NDUFAF8, PRAC1, PLA2G12B, OIP5, POLR1F, STPG3, AHNAK, CA13, SYT15, MYO15B, SLC6A19, RRP1, CACNG1, HSPA1B, MRPS17, PRAC2, HROB, TMEM178A, CERS1, ITGA5, NXPE4, RPLP0, TNNT1, PDE2A, CASZ1, MASP2, TIMM10, GJA1, RNPC3, EPHX2, ALPI, SLC38A3, PRMT1, CD93, EPS8L3, EEF1AKMT1, CA9, NAA38, SHISA6, ODC1, TESMIN, PNPLA7, NR3C2, ABCB1, ASAP3, SPIN2A, TM4SF20, SH3TC2, FABP4, TSPAN7, CCDC85B, RPL32, ELF4, RPL13, EFCAB7, SRM, B4GALNT4, TAC3, CDSN, CDK1, ROR1, NME9, RASL12, MRPL24, FAM20A, CCDC112, RRP15, GPR15LG, TTC39B, PHLDB2, CENPM, PTGER2, MRPS28, KLRG2, ZBP1, SEMA6C, COMP, LTBP1, MEX3A, NOB1, EFNA1, CD177, TNFRSF1A, IGSF3, KRT37, ATP10B, FLT1, P2RY2, ARSL, KDR, EVA1A, WDR18, AMN, ESM1, PAQR8, TCP11L2, ZNF32, FSIP2, LANCL3, MLXIPL, CA2, TFCP2L1, PPARGC1A, PTX3, ABCE1, EXOC3L4, ABHD14A, MICAL3, MCRIP1, RPS25, ADK, COX6B2, RTL8B, RUVBL2, CDH23, RUMY4, LSMEM1, BMERB1, RPS8, UVSSA, RPS28, FAM124A, CDH13, PRPS1, HPGD, OLFM1, ZNF492, SLC30A4, TCTN1, VNN1, SLC11A2, KLHL33, POLR1G, UNC5B, PKMYT1, THOC6, EVA1B, ZNF670, ATF3, GSDME, GRAMD2B, ASPG, FSBP, LGR5, MCF2L2, PLPP1, TCEAL3, HAVCR1, VAV1, NXPE2, MICALL2, KCP, TMEM74B, NPIPB9, SLC9A3, EXO1, BLVRA, UTP14A, TMEM92, TMEM61, GMNN, MS4A12, CLEC14A, MFSD6L, FBXO4, TMEM71, AQP11, DUSP8, PLEKHH1, IGDCC4, MIA, PSORS1C2, TMPRSS6, RSPH4A, VCF2, GSTM1, GDPD2, ARC, MGAT3, TEAD3, MIDEAS, MS4A10, RPL41, H2AZ1, TRMT10C, NME5, PLIN4, RRP9, CLDN5, SLC26A2, TTC12, HDAC9, VPS13A, ZNF883, SLC4A4, SAMD9L, MYORG, CCT2, CASKIN2, PBK, DNAH2, GJD3, ATG9B, B3GNT7, IGFL4, TRIM74, MRPS12, PCDHGA11, ZFP69B, CD72, SLC25A45, CDCA7, C17orf78, HEPH, POP1, CHP2, RFC3, PNPLA2, SPATA17, NEURL1B, EMILIN1, RAB36, KCNT2, RSRP1, UGCG, RPS14, HMCN1, RPS19, PTRH1, NPM1, DUT, CLDN4, MRPL12, SLC7A2, EBPL, PPP1R3G, TAS2R5, NIFK, PROX2, ADAMTS15, SLAMF8, SERP2, COL7A1, APEX1, CIDEB, NFE2, C12orf57, IFT56, MPP1, PIGS, BARX2, GPAT3, ASCL5, NT5DC2, NPM2, C1orf54, H4C3, CITED4, LRRFIP2, OLFM2, DCST2, C2CD4A, SPDL1, PTK2B, M1AP, PRRT2, RPS2, POLR3G, TRIM40, OTOP3, RPS3, ATP5MC1, ANGPTL2, FAM161A, GNRH1, NHSL1, TBXAS1, C3orf85, LDB2, SCX, SLFN13, MCM6, TIMM8B, NT5M, FAXC, SAXO2, NME2, ALDH8A1, CCDC88A, LMTK1, MAN1A1, PVRIG, PARVB, CNNM4, TLCD2, SIDT1, PLA2G4A, PLA2G4D, NPIPB4, AKAP19, RPL13A, PCYT1B, ILDR2, SLC51B, SEMA3G, UBASH3A, HAPLN2, DCDC2B, KCNN4, RASD2, ADRA2B, NR1I2, FBXW10B, TPCN1, CDT1, HSD11B2, LYPD8, ATP2A3, TPX2, GLS2, IMPDH2, PJA1, LOXL3, C14orf180, SLC44A2, RPS15, SCAMP5, ANXA10, TAGLN3, LY6G5B, NAV2, RNFT2, AXIN2, ASB4, WDR4, DNAJC12, CRACR2A, CA3, SNRPE, PBLD, HMGN3, PUS10, BEST4, GPRC5A, NEK5, LCK, GPR63, ATM, FRMPD1, FBXO32, HMBOX1, CLCN4, RPL26, ADRB1, NUTM2F, EIF3E, ADRA1B, PPAT, MUC20, KIF18A, FRK, CERS4, SHISA3, ARHGEF19, PADI2, DDX60L, ZNF593, APC2, CCNB1, SLC20A1, WDR54, APPL2, GTF3A, THBD, CA4, IL10RB, TCAP, GABRR2, RIBC2, DNA2, CIMAP3, TROAP, HDHD5, CPQ, CDCA2, PDE6B, ZNF853, ICAM5, SCIN, DUSP5, SP6, ABCG2, MPV17L, FMOD, NOP56, SRGN, ABAT, CLEC18A, PPP1R3B, SLC6A7, CYP27A1, CPM, CUBN, ARHGAP40, MPZL3, MAGEF1, RASSF5, KSR1, SLC44A4, PSD, CDCA5, KRT39, BEX2, GGT1, EEF1D, TMEM63B, RAD54L, PCDH19, EXOSC2, KHDC4, IGSF9, PTK6, FAM13A, PAG1, FMO5, FKBP7, KIF23, DTX3, CCDC183, ART3, CFAP251, LRRTM1, RNF112, HSD17B8, COL5A3, RFC2, NHLRC4, PPT1, CBR3, TFF2, MIGA2, SHROOM1, GPA33, DEPDC4, NDRG1, GLI2, TMEM200A, HSPE1, ASGR1, HMMR, RASGRF1, SYTL2, C2orf15, NCAPG, LRRC3, LIPT2, ANGPTL1, MAD2L1, RSAD2, TREX2, HSD3B2, EEF1E1, ATP1A1, TMEM150B, SLC49A3, PLCB4, NCF4, CADM4, SHOX2, GPR158, NUSAP1, RBP4, SDC2, UGT2B7, NEFH, PDCD4, FXN, MELK, RND1, SALL2, CPVL, FARSB, CNKSR2, ELAPOR1, AOC1, PLOD2, CIMIP2C, CCDC89, CDH4, NPM3, MDH1B, MUC17, SEMA5A, INAVA, ENPP7, SLC36A1, TBC1D3C, PAK1IP1, ACKR2, ZBTB7B, UNC5D, RPL17, ASIC3, CRISPLD2, ALX4, RAB34, SLC22A5, GNAZ, BMP4, AARSD1, FBN2, CNFN, FCGBP, RPGRIP1L, EDN1, PLCE1, ADGRL4, RPL7A, ITPKA, CCL24, RPS10, RIMBP3, CPEB3, PKLR, ALDH3B2, ANKDD1A, DLL1, HAUS1, SYN2, PLEKHG6, CREB3L3, DENND5B, STUM, PCK1, PPP2R2C, ASB9, FABP5, STRC, AHCYL2, GINS4, TRPM4, CD96, CAMK2B, TMEM65, ECE2, CD55, SLC22A31, SLC39A4, PTK7, RLIG1, ELFN2, CCDC60, KMO, HPX, SUSD2, FCGR2A, DYRK4, POLR1C, PDIA2, MYO1A, SLC43A3, SLC10A5, MNS1, A1CF, PLK1, EFCAB5, ESCO2, CYP3A7, PUS7, MYO18B, TLCD4, AVIL, B3GALT5, SLC25A34, GTSE1, RAN, SLCO2A1, CASP5, LAMA4, LPAR5, DGKA, NOPCHAP1, ANOS1, RASA4, RXRA, ENDOU, LHX4, CSAD, FA2H, ROBO4, IL18BP, OR2A7, TENT5A, MTMR11, GADD45G, LRRC32, GDA, SMIM5, PWP2, PALM2AKAP2, TTC39C, ITM2B, UQCC2, ADM, FGD3, PRKCQ, NPY4R2, MCAT, TEAD2, MYBPC1, EPHB3, CRACD, SORD, CCT3, RPL36A, XRCC2, HAVCR2, MYLK, RPL15, HSPB3, MUC5B, TMEM225B, LY75, CPT1C, C10orf105, OPRD1, FUCA1, CFL2, FGFBP3, PTPRF, SLC16A9, DUSP2, EFEMP1, BOP1, SPEF1, HOXB5, ZP3, MCM2, TMEM160, FAXDC2, STBD1, RPL23, ACER2, CDC20, KRABD1, DEPDC1, ASPM, MAST3, CYP39A1, DCAF4L1, NAT14, CA8, HECA, L1CAM, FGF18, UBE3D, EFNB3, TRIP6, LIPC, ACSF2, MYH4, GCSH, TOMM34, ZRANB3, LRRTM3, PECAM1, ATP2A1, TRAP1, PRSS33, RRM2, POC1B-GALNT4, LOXL1, SPDYE2B, TTYH2, FBXO5, NEIL3, DCAF13, PHACTR1, SH3GL2, ANO9, GDF9, NCAPG2, CDC45, SYNE1, ALS2CL, TLR5, CHAF1B, GCNT4, NDC80, FER1L6, SELENOP, SLC15A1, PDE3A, CITED1, ADAMTS17, IL6R, WIPF3, UTS2, CCDC28B, PTMS, LTB4R, EPAS1, EMX1, B4GALNT2, RBP1, SOX18, COQ3, EPCIP, ZNF860, DOK7, FMNL1, RAD54B, SLC43A1, GAMT, TAFA5, PDGFA, MMP15, SYNPR, NMNAT3, CEP55, GABRA2, RCAN1, EGR3, IRAK1BP1, SMO, GPAT2, EXTL2, IQGAP2, CENPN, VWA5B2, RHOJ, HSCB, FUT1, CIMAP2, DBF4, TMEM158, IMPG1, LOC102723553, SLC17A8, GDPD3, TRPV3, NIBAN1, PLAC8, HSD17B2, SEC31B, FKBP10, PRTFDC1, RASAL1, KIF14, KIAA0513, ABCC2, MAST1, RND2, TPPP3, FAM20C, GBGT1, ADGRD1, RFTN1, SPATA46, DLGAP5, KLK13, TRPV1, C14orf132, UCHL3, PARM1, EGR1, CAPN13, LGALS1, NDUFAF2, CDH5, ITGB6, TRAPPC14, RRBP1, GIMAP4, SVEP1, CHN1, ZNF22, SLC9B2, ZNF511, CHAC2, LY6D, GCAT, IL15, DYNLT2B, SIPA1L3, SEMG1, AKR1B1, SLC25A48, PNCK, ARMCX1, HSPD1, FOXJ1, SKA3, TMEM144, BHLHE40, UCP2, RIN2, PDZRN3, CENPH, RPS23, HDDC2, CFAP36, WBP2NL, SMIM32, P2RY1, ADGRG7, CDKN3, CXADR, BMF, CRIP2, CTCFL, RPL9, RCL1, KCTD7, IFIT1, TTN, KLF4, DLL4, SLC51A, XRN1, VDR, FYN, RPL21, CEACAM1, BEX1, WDHD1, TNC, PLK4, CPEB2, DIRAS1, FEN1, SLCO4A1, S100A2, EARS2, THG1L, CLCA1, CIT, USP53, KRT7, DMBX1, LDLRAD2, STARD5, BCLAF3, RNASEH2B, SRRM3, ZNF93, RGL3, GLMN, LYRM4, RMI2, PRR7, TEAD4, NTHL1, SSUH2, BCAS1, SPAG5, NME7, SDHAF3, SOWAHA, NELL2, TEP1, PTTG1, RPS11, EEF1A1, FANCI, SULT1C2, LARGE2, ATP2B4, GALNT12, RFC4, DENND3, SAMD15, RFLNB, SGCE, FHL3, EZH2, UGT1A4, H3C6, MRTO4, ATP6V0A1, DNAAF4, CFAP92, SRL, SPTSSB, DUSP1, LDLRAD3, APBA1, IGFLR1, KRT12, IRF5, ZNF496, GRAMD2A, ARHGAP10, PIERCE1, SEMA4G, MAPK8IP2, PRSS36, KIF20A, ANLN, COL4A1, RPL22L1, KIF26B, SLC22A23, CIITA, SPATA32, WDR74, MTSS2, MMRN2, AKR1B10, TMEM94, B3GNT8, CHEK1, FAM193B, PIGR, VASH1, RPS4Y1, SLC23A3, PDZD4, TAT, GNG4, KIAA1586, KRABD2, RAD51C, TMEM25, CHST3, BDKRB1, LGALS9C, RPSA, NLRP6, ADGRF5, GMPR, SERPINB7, RAB6B, SUSD4, SURF2, ATP1B3, NAP1L1, WDR62, NAAA, IL1RAPL1, ADCY10, NPIPB12, ZBTB12, CCDC34, SORBS3, ZNF385A, CENPL, HERC3, ESYT3, NUP37, B4GALNT3, CLIC5, EMCN, TMSB10, COL1A2, SI, SPDYE6, MAMDC2, RPS17, GALNT8, CACNG4, SERINC2, GPR3, ABCA9, MRC1, ARHGAP17, CYP4F11, SLC5A1, H2BC9, ENG, SCARA3, SMPD3, MRPL52, UBN2, ZNF486, PRMT6, KLHL31, PTPN22, SYNJ1, IGFBP7, PSMG1, RPL4, RAET1E, HOXB4, PPARA, HIVEP2, NNAT, EVX1, PCDHGA12, FAHD2B, CCDC167, ASPHD1, TLR3, APCDD1, KCNE3, FXYD6, SLC9A1, PIMREG, PHACTR3, ZG16, ABCA7, ABCC4, DENND1B, SDCBP2, ABI3BP, AOC2, SLC6A3, ETV5, MCM10, TP53INP2, PHLDA1, PRXL2C, GINS3, CENPU, RPL10, TTC22, NOTCH3, RPL37, LARGE1, RRS1, SNRPF, SUSD6, DNASE1, LAMB3, DSCC1, LHFPL2, THRB, TPGS1, DDIAS, NRXN3, MORN3, NPIPB13, ALDOB, RPS12, SLC30A2, RORC, PLCB2, SHMT2, KRTAP5-1, SLC25A23, PCLO, PPIL1, MYO1D, SCNN1D, FOXN3, SYT7, FAM227B, CFD, NMU, RNF103, NRGN, WDR97, ASB16, TSSK3, EPOR, RNASEL, KNSTRN, SLC7A9, CLEC11A, AURKB, SH2D5, BMP1, KLC3, TMEM150C, APOD, E2F8, MNMIP1, MUC2, HRCT1, OLFM4, CCL28, REN, DSC2, HLX, AMZ1, GIPR, IGFBP1, KCNK5, DYRK3, HS6ST2, CENPK, FRRS1L, PCSK6, SLX1A, HRH1, ZNF428, LRRC66, LMNB1, MT1G, TRIM72, SLC30A10, TRHDE, CSGALNACT1, COL28A1, PALM, AGT, CA12, ZNF114, RIMBP2, ZNF540, DQX1, MXI1, RSL1D1, SPINT1, ZMYND10, DPH5, ISYNA1, LRG1, CENPI, PTPRJ, HPDL, MTHFD1L, TPRG1, GABRE, MGAM2, POLA1, STYK1, SMPD1, ZNF385C, ASRGL1, IL11RA, RGL4, SDF2L1, C5, SOCS2, PRDM16, NMB, PPFIA4, TRIM14, DIRAS3, GAL3ST1, NOTCH4, ABCA6, KITLG, TMCC3, TPSG1, CFAP68, OLFML3, SEMA6B, CBLB, AQP5, E2F2, SACK1D, PTGER1, DDX60, BFSP1, POLR2J2, NAT8, ZC3H12D, ENTPD2, NDP, LY6E, RPS20, CIP2A, FBXO17, DAPK2, CYBRD1, TCN1, NKD1, PON3, PRLR, TTC36, SP5, HHIP, IL9R, CCNB2, PCDH10, CCDC157, SMARCA1, PCLAF, ZSWIM6, ANGPT2, VEGFA, TMSB4Y, LDHAL6B, MEGF11, SNORC, MYOM1, ST6GALNAC6, SAXO4, ATOH1, MCM3, CAPN5, ERVW-1, FAM110B, MYO7B, PRSS8, RPL31, DNAAF8, PLXNA2, PRR15, EGLN3, MAST2, OTOP2, C1orf162, MOGAT3, TMEM82, POU2F2, PIF1, SPDYE2, VGLL1, LAMA3, SLC17A4, CCK, ZWINT, MIER3, SLC26A6, ARNT2, MUC13, AMPD3, QTGAL, NHP2, THNSL1, CCDC138, BAMBI, DTL, STMN3, CCNG2, CATSPERT, UBE2S, PIGZ, ENTREP1, CD22, MRPL1, RPL38, RPL22, CLMN, DSG2, LSM5, MAPK7, GUCA2B, SMLR1, NOP16, APOC1, LRRC20, CTSV, CCR9, TLX2, SELENBP1, TTYH1, S100A13, ADCY9, HNF4A, BTNL8, CIART, FSCN1, SLC37A1, ADA, BCL6B, TRANK1, SLC3A1, SCFD2, TMIGD1, TXN, PINX1, RGPD2, PRDX4, EPOP, TRPM6, ACSS3, MCM4, SYT11, IER3, CYP4F12, REC8, SIRPA, LRRC75B, RPL35, SETMAR, DYRK2, APOB, CLDN8, RADIL, PARPBP, SFXN2, CTXN1, HOXC10, ESAM, TACC3, ZNF382, CD14, PALM3, GPT, CGN, CEP128, POU5F1, C4orf46, RPL36A-HNRNPH2, TESC, FAM131B, KCNJ3, RAB31, PPP1R14C, CYP2B6, CTAGE9, HIP1, TM6SF2, RPLP1, METTL1, ACE2, OCLN, ARL4C, RPS16, SAPCD2, NHERF4, OSGIN1, SAXO5, CDHR2, ALDH1B1, MEP1A, KLF15, CYP4F3, HMGN5, B3GNT6, AHCY
Column: mmc7.csv--Unnamed_0
Caption: DE_stats_D8_peps_vs_colonoids

Genes (39): CASP8, DMBT1, PLA2G4B, GRAMD2A, WNT4, SERPINA1, TRIM40, IL1R1, HEPACAM2, CASP1, CASP5, TIFA, NXPE4, PLAAT4, CASP10, TMC5, B3GNT7, UNC5CL, TM4SF20, GALNT8, SPINK1, KCNJ13, PARP9, TGM2, HK2, CARD14, NEURL1, DUOXA2, SAMD9L, STOM, ELAPOR1, LYPD1, SOCS3, APOL1, ITLN1, IFIT3, SECTM1, CHGA, CYP1A1
Column: mmc10.csv--Unnamed_0
Caption: DE_stats_chip_100pM_IL22_vs_vehicle

Genes (116): COL9A2, KRT4, GBA3, TBPL2, CA1, EFCAB5, NUAK1, UGT2B17, TDP2, NELL2, VLDLR, CUBN, SYT2, MTTP, ABCG2, ADCY5, H2AC13, H2BC11, GPR3, CCDC152, TEX11, ZG16, EML5, MT1G, MT2A, CD7, KCNJ13, PPP1R14A, SCN5A, ABCA6, ARG2, SLC11A2, KCNG3, FGF11, MRC1, CFI, SLC26A2, HEPACAM2, CKB, GATM, SULT2A1, C11orf86, NAALADL1, SLC6A19, H3C15, LRRN2, SLC5A11, H2BC8, MAN1A1, H4C8, IFIT1, ADGRG7, KCNJ2, MT1X, STC1, AQP8, APOB, EDN3, SEMA6D, ABCA9, IFIT2, H3C10, HSD3B2, AVIL, CLCA1, F8, ADGRE2, TMIGD1, GLRA2, CA4, DMBT1, H3C14, NXPE4, SSUH2, FLRT3, HAVCR1, DLL4, SLC37A2, MT1E, BMP3, CLCA4, LRP4, GABRA2, GUCA2A, ARAP3, C1QL1, H4C11, B4GALNT2, SNAI1, TRPM6, MT1H, ANKRD37, ELAPOR1, ATOH1, H2AC11, KLK15, CYP26B1, APOBEC1, LPAR3, MT1M, DISP2, NUDT4B, CASP5, MT1F, EGLN3, RCAN2, SLC6A8, GUCA2B, TLR3, PNCK, SECTM1, ST8SIA6, PDE6A, MCOLN2, C8G, FCGBP
Column: mmc1.csv--Unnamed_0
Caption: DE_stats_Chip_D5_peps_vs_Chip_D5_pems

Paper: PMC8551844 (part 2 of 2)
